Paper: PMC9114627
Gene lists read by software from the paper's tables and supplementary files (Rummagene). Names were converted to human gene symbols, whatever the organism studied; row order is not kept.

Column: main.nxml--Transcript
Caption: manufacturer's instructions. The sequences of the primers used in this study are listed in **Table 1**  The primer sequences for qPCR analysisPAX2PAX8GATA3SIX1DLX3DLX5FBXO2EYA1ACTBGBX2JAG1OTX2TFAP2APAX6SOX2HPRT1
Genes (16): ACTB, DLX3, DLX5, EYA1, FBXO2, GATA3, GBX2, HPRT1, JAG1, OTX2, PAX2, PAX6, PAX8, SIX1, SOX2, TFAP2A
